Source: Rummagene, which extracts columns of genes from supplementary tables. Genes are given as human symbols even where the study used another organism, and not in the table's order.

Genes (1587): SPINT1, SCAF1, SPADH, PPIL2, LEP, KRT4, FAHD2B, GPC1, ADCK5, RPH3AL, MYH14, GAL, C19orf38, IL5, NPHP4, RECQL4, KRTAP1-5, B4GALNT4, HK2, VSIG8, FGL2, GARIN1A, FAM167A, FAM20A, IQANK1, ZFP14, GPR148, BHLHE41, ZGLP1, BNIP3, MST1, CLCN7, GOLGA6C, APOBEC3A, SEZ6L2, APOL3, TESMIN, GPATCH11, USPL1, C1QTNF4, LY96, MOGAT2, NRAP, OTOG, ZBTB25, C1QB, SPDYE10, NPAS1, IRX1, TRIB1, PAX9, GALNT5, FAM124B, CYP4B1, THTPA, SLC26A1, MARCO, SOCS2, RIN1, OLIG3, LGALS9, ACACB, OSBPL1A, TMEM114, KRT6A, SUSD1, DNAH2, UGT1A7, MIP, NT5E, SSPN, LRRC14, CD209, DNASE1, RNF217, S100A3, MMP10, C4BPB, ZNF302, ZBED2, DNASE1L2, CXCR4, NOS1AP, TMEM176B, RNF103-CHMP3, LILRA6, CGB7, HPN, DOK5, CEP131, XCL2, LUM, PTGIR, CHI3L1, KCNE4, TNFSF18, CLEC4C, SLA, MPZL2, RSKR, NAA30, TCHHL1, PSAPL1, ARLN, DUSP8, IL33R, UNKL, CSRNP1, SMIM39, KCNE5, PPP1R16A, MLXIPL, KRTAP4-12, CAVIN3, TBX21, ABCA2, HOXA10, DPP4, ZNF514, SEPTIN1, EXD3, IL9, FSTL1, ZSCAN5A, CSTA, ALDH1L1, HABP2, KRT38, CYTL1, TMEM151A, MYOCD, TFEB, JCHAIN, SLC26A3, RPS4Y1, NID2, SOBP, LY6H, CPZ, RABL2B, GSC, IL10, KPNA5, SLFN5, LARGE1, PLAUR, ADPRH, MNMIP1, CHST11, TNK2, RAC2, FAAH, ACSBG1, THAP3, SZT2, DHRS7, TRAPPC6A, ANGPTL4, KRTAP4-5, SH2D5, ADAMTS2, KLC4, KRTAP10-7, CFAP57, TMEM91, SPRR2A, VSIG4, BACE1, AGFG2, NKG7, FCGR1A, AKR1B15, MAP3K8, KRT72, LCMT2, S100A8, CHCHD10, ATP5F1D, WDR90, TELO2, BARX1, TINCR, OR10G8, EMILIN3, PLEKHO2, PACRG, DCANP1, GLI3, CLEC4G, DMRT3, KRTAP4-3, AP3B2, LCE3E, GJB6, CIRBP, CLIP1, MICALL2, SIGLEC7, SLC6A1, BHLHE40, NAA16, TEX22, SVEP1, DCLK1, DGAT1, HCLS1, CATSPERG, CEP152, PTX3, CAMK2B, PCNX2, TOX3, C15orf62, MRAP, GAPDH, PELI2, PFAS, NAPSA, ARL11, PCSK1, PHLDA2, ACTG2, GATD3, KRT36, LCP2, NFIX, REEP6, UPB1, CRAT, CYP4F8, CERS3, GUCY1A2, AGPAT1, ABCA3, KSR1, BEND4, GOLGA6D, PPIC, GPX2, CLPSL2, SUSD2, NFIC, ABCB8, S100A10, CIMIP2A, ZNF844, MC5R, KRTAP10-12, CGA, MS4A6E, CCL13, NPIPA8, FBLN1, OSGIN1, ADAM8, SASH3, NUCKS1, MIB2, TM7SF2, NCAPD3, FAM229A, KRTAP9-9, SCN8A, COL4A4, SIAH1, COL15A1, CACNA1B, CNDP1, COL6A6, IKZF1, TST, CD55, CALHM6, KRT26, NNAT, PREPL, FTL, KRTAP5-7, CIMIP7, AWAT1, ZNF726, KLHDC7B, DUSP1, DOP1A, NKPD1, IRX6, GLP2R, SLC6A9, SERPINA6, OR52A1, SPPL2B, SEZ6L, USP40, FBXO31, CCDC185, COL6A5, PLIN1, LGMN, HAVCR1, ZNF500, PRF1, PPOX, GATA6, OPLAH, SRPX, FMN2, IGFL1, GALNT15, COL20A1, KRTAP10-6, CLCN1, EIF1AY, TFAP2B, LRRC23, KRTAP10-2, PGA5, GCAT, CD248, GJA5, UAP1, SPDYE5, CACNA1I, PODXL2, AP4M1, EPHA6, ECEL1, PLXNA3, C1QL2, OLAH, CACFD1, ROBO4, HAND2, GGH, BRAT1, SYNPO2, EFEMP1, KRT33B, SLC25A41, RMP64, ELOVL5, LPAR2, ALDH1L2, CHRNB4, PRKCQ, SPEF2, H1-4, TBX5, TRMU, KY, CADM2, RSL24D1, GIT1, PADI6, MAN1C1, RALGPS1, ZNF589, TRIM66, CD300E, NMRK2, AHDC1, SMOX, GEN1, BATF3, DHTKD1, BSPH1, LAMA4, ACTA2, TMEM164, TCL1A, GAPT, FBN2, KCNK17, CFL1, TMEM273, LYN, AGTR1, APOC1, HSF4, LRRC75B, PDK4, TRIM74, PKD1, PLEKHG4B, DMPK, QRICH2, PRAMEF12, RNF24, KRTAP9-8, CTSK, PMVK, PHACTR1, PLIN4, CATSPERZ, CXCR2, TLCD4, PPARA, EFR3B, KRTAP4-9, CGB5, MMP12, PLEKHN1, SYPL2, CCR5, TGM1, CHAD, LHX2, ENTPD2, SLAMF7, ELOVL3, CGNL1, FASN, JUN, TRIM65, FAM234B, CASP3, SCYGR4, NDUFV1, SAXO4, KRTAP17-1, CCL23, PTGES, RAB31, CTNND2, PERM1, PEX6, KRT81, DKK4, MSR1, OPRPN, RSAD2, ANKS3, SMAD2, CDK3, CCL3, PRRT1, EHF, NT5DC3, PLTP, SLC15A1, FPR1, KLK1, PDZD4, PPFIA3, HSH2D, CFI, BCAT2, TNNT2, SLC27A1, TNC, PSD, NEFM, LAMA5, KIFC2, FOXF2, ALKBH2, GRIA4, USP9Y, FOXH1, SNCB, CCDC40, TWIST1, RNF17, CRB3, VIM, MYBPH, KCNIP3, BCORL1, PDZD7, USP17L1, CCDC166, LILRA1, GZMB, CD53, ISG15, CFAP92, KDM5D, CARHSP1, SULT1B1, KRTAP10-11, GP1BB, ADRA2B, MCCC2, ABHD11, XPNPEP1, DUSP4, IFNAR2, CIDEA, DPRX, CXCL6, MS4A4A, CHD3, HBA1, STRIT1, CCDC57, ADAMTS15, BMP3, GNA15, TNRC18, DDX3Y, PLBD1, KRTAP4-8, PLA2G4C, TIMD4, CD300A, DDR1, SYNE4, FABP7, BEX2, MACROD1, RASSF2, DEFB105A, S100A7A, SERPINB2, ZNF140, TBR1, LCNL1, POLRMT, C1QTNF3, LTBP4, KRTAP2-3, RTN4RL1, BMP8A, KMT2D, CD86, GDPD1, ADGRE5, HOXB5, PCDH8, BCL7A, DACT3, ACP6, THRSP, DTX2, ABCA13, CAMTA2, ESRP1, GJB2, CD69, KRTAP3-3, MIIP, ENPEP, GSG1L2, MEGF6, SLC10A2, OXER1, PPFIA2, ETV5, PCDH11X, ASTN1, SEMA3A, SMO, KRT85, NPHP3, OAS1, GPD1, CUL9, IL5RA, LILRB1, WFDC1, SLC22A31, RAB20, IL13RA2, C1QC, CD24, VGLL1, ADCY5, VWA7, BCAM, LCE3C, KIAA0408, ADGRF1, DEFB103A, RTN4R, PPP2R3B, TMC4, MMP2, KRTAP12-1, EFCAB8, ARK2C, BCAT1, ADM, CD8A, ETV4, CCDC61, FOXG1, KRTAP11-1, LOC112694756, GPS1, G6PD, AOAH, DPP6, GRK7, PTH1R, ANXA13, CD163, EMILIN2, OR2H1, PNPLA7, TMEM63C, SIGLEC9, SIRPB1, CAPZA3, CA6, TNFRSF17, RPUSD1, NIPSNAP1, MILR1, STEAP1, DSCAML1, GPR37, ASB4, SPTBN5, APMAP, DSG3, SPRR2F, NR1H3, SAMD9, HACL1, GRIA3, KRTAP9-3, ADGRE3, LIN28A, IL2RA, WNT5B, ISL1, FOLR2, SF3A2, CEACAM4, HYCC1, ASIC2, PALM3, TMEM71, PELP1, HOXD4, CYSRT1, ENO3, MSMB, BLACAT1, SERTAD4, OSBPL10, FBLN2, CR1, SPARC, IL2RG, KRTAP6-1, GRK5, CCHCR1, CYB5A, IQCK, ZNF517, HSD11B2, ATAD3C, CCL26, DSG4, KRTAP10-5, KRT86, HLA-DPA1, POFUT4, TNFSF8, MATN4, KLF3, PKLR, TMEM271, DCXR, SPDYE21, KRT33A, ATP13A1, PLSCR4, SORL1, CAPN13, CGB2, PRR3, FABP5, AVPR1B, CAPN8, SMIM10, COL6A3, FGFBP1, KRTAP4-7, ATF6, ACSF2, ASPSCR1, COX7A2L, SIAH3, PNPLA5, STAG3, CLBA1, CHDH, PRCP, FAM131B, CCDC24, LYPD5, KRTAP19-1, TMEM40, HBEGF, ACKR1, CCL20, ACTBL2, RASA4, XPNPEP3, CELA1, CCIN, CBLN2, ANKRD54, DEFB4A, KRTAP4-6, LGALS4, RNASE2, FMO1, CDH24, SLC2A1, GPR183, ANKMY1, KRTAP1-1, OR7G2, TMIGD3, BRD4, CCL18, STRC, B3GALT9, ANKRD46, ST3GAL3, IFNLR1, MUC3A, HAMP, GNPAT, CA2, IRF3, SRY, HMGCS2, CD300LB, TLE6, KIAA1755, INAFM1, C1orf159, MFNG, SERPINA3, ZNF692, TAS1R3, UBL4B, GFRA2, LINGO4, KRTAP5-1, TRMT44, WNT3, ZNF771, WNT2B, FOSB, FKBP10, TMPRSS6, SLC16A3, GALNTL5, MMP3, NRP1, MYO15B, CCL27, NPIPA7, TMEM150B, HCAR3, KRTAP16-1, ESPN, MYL9, DAB2, AGR2, C17orf113, TAS2R10, SOX9, HLA-G, WDR97, TOP6BL, PHKA2, EXD1, ZNF785, CXCL5, STK11IP, ANKRD13B, CD300C, FADS2, FOXE1, RAB3B, RIMKLA, KRTAP26-1, CELF3, SRPK3, ZNF793, SLC25A18, GET4, HAO2, MYEOV, FREM2, BCAN, IL19, SAMSN1, LY6G6F-LY6G6D, DYNLT5, ODAD1, PACS2, PLIN5, ACSS2, ABCB9, FBXL19, CHTF18, ADGRB2, CCDC33, METAP1D, AKAP8L, C14orf180, ARHGEF19, ZNF296, GCSAML, TBC1D17, ESAM, ARHGDIB, KRTAP5-2, ANAPC2, SEPTIN12, GSKIP, TMEM160, CABP5, IL20, IL1RAPL1, KRTAP20-2, LY6G5B, FADS1, GRM6, TMEM132D, MMP1, IGSF9, PRSS56, ACO1, SPRR4, GARIN5B, POLE, FBP2, DRC5, PGPEP1, CYP2W1, MOCOS, PLA2R1, KLHL32, CD93, BRD3, ADAMTS8, CFAP44, CRYBG3, ADORA3, POU6F1, TDO2, TDRD1, SKOR2, RASGRP1, C2CD4D, IFI6, CC2D1A, FGFR3, ITGAM, KCTD11, LCE3D, TNNI1, CERS5, FCGR3A, HCN2, TLR4, ENAM, SOX11, TNNT1, CD48, CERS4, KRT83, MAP4K4, SELP, KRT25, GALNT16, SERPINB1, HRCT1, SLC39A12, SOCS3, NTS, SERPINB3, LARGE2, RHPN1, CCDC13, TLR7, NOXA1, FAP, CA13, FPR3, PLAT, SNAPC4, PER2, HSPA5, RAET1L, KCNH6, PSD3, SYCE1L, EME2, ACKR2, SMARCC2, CPSF1, BBLN, SLC25A34, ANO9, PI3, PADI4, WFDC2, ARID3C, HOXB6, NOS1, CUX2, CCL4, LRRIQ4, MICAL2, HOXC10, CCN1, CFAP65, TCN1, HOXA9, TLR2, SLC52A1, LYRM7, KRTAP24-1, ZFY, TCAP, AMY1A, MS4A7, SETD6, CD79B, CACNB4, ACVRL1, PIDD1, FADS6, MOGAT3, HOXB8, CALML3, UGCG, CHST12, HCAR2, ZNF653, BASP1, PKIB, ZNF786, CCL11, SULF1, COL7A1, SIGLEC12, ZNF214, ERVV-2, HTR1D, EMP1, ENTREP2, IFITM3, FOS, KRTAP13-1, AVEN, TNRC6C, FRK, WNK2, GCFC2, PCBP3, TMOD1, DHRS2, ICAM1, RAPH1, IL32, DHCR24, PNPLA6, CCNF, CHST6, CFAP70, CCER2, KANSL1L, ENPP1, GRIP1, RAC3, MSC, KRTAP4-1, SLPI, BHMT2, APC2, SCO1, TRIM73, CYTIP, NRXN3, ASIC3, FA2H, LETM2, GNRH2, SLC46A2, LMOD1, ZNF878, HNF1A, ISY1-RAB43, CH25H, NOL4, CCDC187, CHADL, SEC14L3, CCND1, GPR4, NCKAP1L, FOXN4, DHRS11, DCAF10, NAPEPLD, HK3, UBAP1L, EBI3, PPEF1, AMH, SCG5, MUC2, CAMKK1, TAF6L, PTPRD, IL36B, KRTAP5-8, MAGEA11, ENKUR, MRPL4, YJEFN3, IFNL1, SRCIN1, MMP13, NOC2L, GAST, SOAT1, SULT1A2, SERPINA1, PLCH2, SPMIP1, CREB5, CXCL17, GAN, SLC67A1, RBP1, AVPR1A, CDH3, FAM193B, NDRG1, SLC22A7, HRNR, S100A12, TFPI, DHCR7, MNX1, KRTAP3-1, FOXC1, TGM2, PIGO, ANKDD1A, TNNI2, RRP1, CTSL, KRTAP2-4, POU5F1B, C5AR1, BRSK2, RANBP3L, HOXC5, SEPTIN2, DCAKD, FERMT3, FGF22, SPRR1A, CLUH, SPRN, PPP1R27, IL36G, TONSL, PDZK1, SPEGNB, IQCN, ANKRD36, MRPL23, TESK1, POMGNT1, KCTD8, MGARP, KRTAP19-5, MS4A6A, CYP20A1, ENO2, SYT12, TMUB2, PTN, PECAM1, CCDC157, CHST13, VARS2, WIPF2, ARSF, CXCL1, PDE6A, COXFA4L2, PLA2G10, FEM1C, PPP1R3G, IL7R, ELF3, KCNJ11, COL4A1, PEDS1-UBE2V1, NXPH4, DDIT4, ITIH3, ZMYND10, PITPNC1, SERPINB4, CCL2, EPHB6, PCDHB1, HTR7, SYN2, CCN4, LILRA4, ADH6, CYP27A1, RNF208, SAPCD1, KCTD4, CA11, STK31, MUC20, OR11L1, AEBP1, SMARCE1, BTNL9, MYH11, TMPRSS4, TRIM14, PAK5, PTGER2, HOXB4, TPM4, ONECUT1, NTRK1, LGR4, TAGLN, PNPLA8, APOE, CLSTN3, ASPNAT, ZNF316, MT1A, MS4A1, KHK, PRR12, H2BC18, POM121, ADAP2, KRT84, DDI2, MAP4K2, RNASE1, CD1D, PILRB, GPAT2, SLC17A8, CLEC12A, KRT32, A2ML1, KRTAP4-4, TAF4B, PTPRQ, KRT74, STEAP4, TNFRSF11B, MEF2B, SPRR3, CST7, FCGR2B, DNAH8, FBP1, TTF2, BTN3A2, FBLL1, ZDHHC1, TUBB8, AXDND1, TF, TNFAIP6, DEPDC5, MIER2, CASP14, TUBB6, UPK1A, MAP3K7, LYG2, PCP2, HPSE, CCDC172, CTHRC1, HOXB9, FCGR2A, RBP4, PLXNB1, ADAMTS12, MBD3, RBM14-RBM4, SPATA22, C11orf96, KRTAP1-3, SPRR2G, RCN3, PPP1R14D, SLC48A1, GPT, KRT39, KRT79, STC2, SPINK6, SCYGR6, UGGT1, RND2, STING1, SH2D2A, ARHGAP32, MPPED1, SHH, SLC2A14, INSIG1, DISP3, DDX51, TRDMT1, MAN2C1, ARHGAP8, FCER1G, PRAME, PI15, ADCK1, TRIM52, FBXO30, WFIKKN1, MAEL, CLEC9A, TM4SF19, NWD2, KCNK15, ZNF841, PTGIS, KRT71, SCT, PLEKHH1, OSGEPL1, SYNPO2L, KRTAP7-1, CRX, ZNF76, DNAH12, MVD, PECR, KCNU1, ANPEP, MAPK8IP2, TMSB4Y, KRTAP2-2, ELOVL6, CXCL2, TWIST2, DTX4, RAB42, ZNF117, PLPPR3, FBXL2, HRURF, MS4A4E, SLC25A45, DPEP2, CYP19A1, PNLDC1, DPEP1, PDZK1IP1, ALPK2, PLN, CCR1, CPLX4, TRIM71, SCYGR7, S100P, KIAA1549L, RNF215, ACRBP, PAX6, SERPINA4, SPDYE2B, GPR35, KRTAP13-2, HR, KRT16, TNFRSF18, CLEC14A, ATP2A1, KRT6B, SAMD5, KNG1, FGF7, TNFRSF10C, CLDN11, FCGR3B, GPX4, NPIPB5, UBE3A, ZNF814, FBN1, TARDBP, ZNF618, KRTAP12-2, TLR8, KCNMB1, IFI35, NEK8, EPGN, ADCYAP1, APOBEC3H, KRT13, CDCP1, ANXA1, TVP23C-CDRT4, CPNE4, SHISAL1, ACKR3, CHRNA2, PLA2G2A, UTY, CMKLR1, LRRC25, CFAP107, AWAT2, DSG2, SUCLA2, P2RY12, KLRD1, KRTAP10-10, KRTAP8-1, MX2, GATA5, FASTK, C1QA, KCNK4, DHH, PPP1R37, GLDC, TMPRSS11D, KRT27, PYGL, FOXI3, SMAD5, C1QTNF12, SMCO2, KRTAP2-1, KRT6C, SLC10A6, SFI1, RAD9A, CD46, LPIN1, PMP22, H3-3B, MRC1, NLGN4Y, HOXB7, HOXA11, THBS1, SPG7, SLC35H1, CHRNA4, CRACR2B, DEFB103B, HBA2, CXCR6, GUCY2C, HHIP, OXTR, ALOX5AP, SLC30A8, LRRC45, ADGRB1, CALM1, MAFK, TIGIT, CCR2, GPR15LG, IL33, LEMD1, DNAJC25-GNG10, PGA4, SHISA9, OLR1, CXCR1, ISL2, PRR22, AKNA, CHURC1-FNTB, FXYD6, IVL, PXDN, LRG1, KAT2A, AMMECR1, SLC4A3, ZHX1, TMEM145, KRTAP21-2, KRT7, LCE3A, SDSL, KRTAP5-3, CCN5, SLC18A3, PPP1R3C, TCHH, IL24, C1orf167, ALOX15B, EFHC1, IGFL2, CROCC, BST2, ANGPT2, UGT2A1, FITM2, CA9, TDRD12, CST6, FHL5, SLC16A13, TMEM38A, PELI3, TOP3A, ASDURF, TUBA3D, FAM237B, KCNK13, F2RL3, DRGX, PRAM1, CLMP, PIK3CB, ZFP36, SLC6A3, MALL, RRAGD, C19orf18, TASL, TNFSF13B, SPRR1B, TAC3, TDRD5, CD177, TNFAIP3, PTP4A1, GGT7, GPR26, GZMA, WASHC1, RGS1, MAPK15, CD247, GPR176, LGI3, REX1BD, APOBEC3B, CD68, DEFB4B, MXI1, LYPD1, CLC, DNAH17, SIGLEC5, FLOT1, SIX1, NUP210, MYL1, ZNF257, IDUA, VSTM1, TRPV6, TTR, TMEM97, FREY1, ZNF737, COL3A1, S100A9, SERPINE1, AGBL2, CCL1, ABCB5, CA4, AQP7B, PGA3, SLAMF9, NPFFR2, IL4I1, KRTAP9-2, GRP, GNLY, ITGA8, DDN, UBIAD1, UCN2, RAB40B, TEX101, H3C8, MAG, MT1M, TLCD2, TMEM161B, LRP8, SLC25A1, DENND1A, HOXA7, KRTAP19-3, GZMH, KRTAP10-3, MISP3, SLC19A2, KRTAP5-11, CCDC141, CEP164, POLD1, KRTAP10-1, HGD, SHROOM1, IL1RN, TMSB4X, PLVAP, LMNTD2, TRIM4, FABP1, SLC33A2, C11orf16, AQP4, EMILIN1, SP7, C16orf96, CPT1B, GOLGA8B, PCDHA4, PIWIL3, COQ4, FAAP100, SLC35G4, TRPC4, PNPLA3, PPP1R15A, DCST2, SLC25A25, CXCL13, AKR1B10, LYVE1, SMIM42, UNC5B, DCDC2C, IFI16, THY1, PNMA8B, KRTAP10-4, LILRB2, VPS9D1, POMC, KRTAP9-4, FXYD6-FXYD2, TRIM46, PGF, IRF8, SYMPK, ADAMTSL2, NR2E1, FN3K, SLC4A1, DGAT2L6, SPIRE2, CXCL12, PDPN, CGB8, MXD1, PRB1, ZWILCH, RHOXF2, SELL, ZCCHC8, GPR149, NLRP3, HEPHL1, ISYNA1, FGF23, F13A1
Column: DataSheet2.xlsx-Supplemental_Table_1-ID

Paper: PMC11532171
